Paper: PMC8176614
Gene lists read by software from the paper's tables and supplementary files (Rummagene). Names were converted to human gene symbols, whatever the organism studied; row order is not kept.

Column: 12893_2021_Article_1276.nxml--Unnamed_0
Caption: The immunohistochemical intensities of MSH6 and MLH1 in the 25**3**  Molecular immunohistochemical indexsKi67MSH2MSH6MLH1PMS2MMRDMMRPMMRHER1NegativePositiveHER2++++++KRASWild typeMutant typeNRASBRAFPIK3CA
Genes (11): MSH2, EGFR, MRC1, ERBB2, PMS2, PIK3CA, MLH1, BRAF, MSH6, NRAS, KRAS
